Gene lists read by software from the paper's tables and supplementary files (Rummagene). Names were converted to human gene symbols, whatever the organism studied; row order is not kept.

Genes (6): CD24 CD34 CD38 CSPG4 MME PTPRC
Column: jcm-11-02281.nxml--Attribute
Caption: were removed. During the further analysis no imputation of missing values was carried out. **Table 1**  Descriptive statistics of antigen expressionCD81cyIgMCD123CD22CD66cCD33CD9CD13

Genes (7): ANPEP CD22 CD33 CD81 CD9 CEACAM6 IL3RA
Column: jcm-11-02281.nxml--Attribute_1
Caption: were removed. During the further analysis no imputation of missing values was carried out. **Table 1**  Descriptive statistics of antigen expressionCD81cyIgMCD123CD22CD66cCD33CD9CD13

Paper: PMC9100578
